Paper: PMC6237423
Source: Rummagene, which extracts columns of genes from supplementary tables. Genes are given as human symbols even where the study used another organism, and not in the table's order.

Column: ppat.1007394.s012.xlsx-IPA_LMP1_targets_untreated-Gene
Caption: Gene list generated from Ingenuity pathway analysis.(XLSX)  Click here for additional data file
Genes (737): ABCA6, ABCC2, ABHD11, ABHD16B, ABHD8, ABLIM2, ABRAXAS1, ACAD9, ACP3, ACRBP, ACTG1, ACY1, ADCY5, ADM, ADPRHL1, ADSL, AGAP5, AGER, AGMAT, AHR, AICDA, AIG1, AK4, ALDH1L2, ALDH4A1, ALDOA, ALDOC, AMPD3, ANKRD34A, ANKRD37, ANKRD9, ANXA6, AOC3, APBB1IP, APLN, APOBR, APOL6, ARHGAP4, ARHGEF3, ARID3A, ARL11, ARRDC3, ASB2, ASIC4, ASNS, ATP4A, ATP5PB, AVIL, AVPR2, BAIAP2L2, BCAM, BCHE, BCL2A1, BDKRB2, BEGAIN, BEST3, BHLHA15, BHLHE40, BHMT, BIRC3, BIRC7, BMP8A, BNIP3, BNIPL, BORCS7, BRSK1, BSPRY, C11orf71, C1R, C1orf162, C5AR2, CA14, CA8, CABYR, CADPS, CARMIL1, CARNS1, CASS4, CBFA2T3, CBLN3, CCDC141, CCDC15, CCDC154, CCDC163, CCDC17, CCDC71, CCDC78, CCDC85B, CCNB1, CCNB2, CCND1, CCNP, CCR7, CD180, CD226, CD24, CD27, CD3E, CD40, CD52, CD72, CD79B, CD82, CDC37, CDC42EP3, CDCA7, CDH15, CDH26, CDH3, CDK14, CDK2AP2, CEL, CENPB, CERK, CFDP1, CHAC1, CHI3L2, CHLSN, CHRNA10, CIART, CIITA, CITED2, CKM, CKS2, CLDN23, CLEC17A, CLGN, CLMB, COA4, COBLL1, COL11A2, COL14A1, COL20A1, COMMD10, COQ3, CORIN, CPLX1, CPNE5, CRAT, CRYAB, CRYGS, CSMD1, CST7, CSTA, CTSK, CTSV, CUX2, CXCL10, CXCL8, CXCR4, CYBC1, CYP1A1, CYP26A1, CYP2W1, CYTH3, DARS2, DBNL, DCAF4L1, DDAH2, DDN, DDX10, DENND5B, DEPP1, DGAT2, DGLUCY, DHDH, DHRS13, DHRS2, DHRS3, DHX34, DLGAP5, DMAC1, DMGDH, DNAJB1, DNAJC30, DNAJC5B, DNPH1, DOCK10, DPCD, DPP3, DRAM1, DTX1, DTX2, DUSP1, DUSP10, DUSP19, DUSP2, DYNLT2B, EBF4, EBNA1BP2, EEPD1, EFNA3, EGR1, EGR2, EHD1, EIF1, EME2, ENO1, EPHA8, EPSTI1, EPX, ERN1, ESRP1, EVI2A, EXOSC4, EZR, FABP6, FAH, FAM114A1, FAM131C, FAM162A, FAM185A, FAM216A, FAM228B, FAM9B, FBLN5, FCMR, FCRL3, FCRLB, FGD1, FGFBP3, FGR, FHDC1, FICD, FILIP1, FMO1, FMO4, FMOD, FOS, FOSB, FPGS, FRZB, FUOM, FUT3, G6PD, GABRR2, GADD45GIP1, GALNT18, GARIN1A, GAS6, GBE1, GBGT1, GCDH, GCM1, GCSAM, GDAP1, GDF15, GDPD3, GEM, GEMIN5, GINS4, GJD3, GLIS2, GLRX3, GLYATL2, GPATCH4, GPC1, GPI, GPR146, GPR15, GPR19, GPR68, GRHPR, GRIN1, GSTZ1, GTF2A1, GUCA1B, GYS1, GZMM, H2AJ, H2BC11, H3C10, HBEGF, HDAC11, HES7, HEY1, HEY2, HGD, HHAT, HIBCH, HID1, HILPDA, HLA-DOA, HLA-DQA1, HLA-DQA2, HLA-DQB1, HLA-DQB2, HMMR, HNRNPA1, HNRNPA2B1, HNRNPA3, HNRNPD, HNRNPR, HPDL, HPS6, HPX, HRC, HSD3B7, HSP90AA1, HSP90AB1, HSPA1A, HSPA1B, HSPA6, HSPA8, HSPB1, HSPB6, HSPH1, HVCN1, HYOU1, ID1, ID2, ID4, IER5L, IFI27, IFI35, IFI44, IFI44L, IFI6, IFT70A, IGFALS, IGIP, IGLL5, IGSF10, IKBKE, IL10, IL12RB1, IL12RB2, IL19, IL2RB, IL40, IL7R, ITGA10, ITGA9, ITGAL, ITIH4, ITK, JAM2, JCHAIN, JMJD4, KCNA6, KCNAB1, KCND1, KCNMA1, KCNMB4, KCNN3, KCNQ1, KCTD12, KDELR2, KDM8, KIAA1217, KIF20A, KISS1R, KLHL26, KLLN, KNSTRN, KREMEN2, KYNU, L1CAM, LAMB1, LCMT2, LCN10, LDHA, LGALS4, LIAT1, LITAF, LIX1, LOC728392, LOXL2, LPAR3, LRG1, LRP1, LRRC26, LRRC32, LRRC3C, LRRC66, LRRN2, LSMEM1, LSP1, LTB, LVRN, LY86, LY9, LYPD6B, LZTS1, MAFG, MAL, MAML3, MAP6D1, MARVELD1, MARVELD2, MAST4, MCAT, MEGF11, MESP1, METTL1, MEX3A, MFNG, MGP, MIB2, MICAL2, MICALL2, MIF, MILR1, MMP11, MMP14, MNMIP1, MOB3A, MOCS1, MORN4, MPI, MPZ, MPZL3, MRC2, MRPL12, MRPL17, MRPL23, MRPS27, MRTO4, MS4A14, MS4A7, MSH4, MSS51, MT1X, MT2A, MTCH2, MUC20, MYADM, MYADML2, MYB, MYBBP1A, MYBPC2, MYC, MYCT1, MYH15, MYL2, MYL5, MYL9, MYLK3, MYO1A, MYO1G, MYO5B, NCF1, NCF2, NCF4, NCKAP5, NCS1, NDUFB10, NEB, NECAB3, NEK6, NFKBID, NFKBIE, NLN, NLRP6, NODAL, NOP16, NOS3, NOXA1, NOXRED1, NR4A2, NREP, NRN1, NRN1L, NSMF, NT5DC2, NUDT13, NUDT18, NUPR1, NXPH4, OAF, ODC1, OPN3, OPRL1, ORM2, OSR2, OXTR, P4HA1, PANX2, PAPSS2, PCF11, PCLAF, PDCD1, PDE2A, PDE7B, PDIA2, PDK1, PDLIM1, PDZD2, PDZRN3, PEG10, PEX5L, PFKFB3, PFKFB4, PGAM1, PGAP3, PGBD4, PGGHG, PGK1, PGM2L1, PHB1, PIF1, PIM1, PIWIL2, PKD1L1, PKM, PLA1A, PLAC8L1, PLAGL1, PLCD3, PLD4, PLEKHA6, PLEKHG1, PLK1, PLLP, PLOD1, PLPPR2, PLXNB1, PODXL2, POFUT4, POLD4, POPDC2, POU2AF1, PPEF2, PPFIA4, PPM1J, PPP4R4, PRF1, PRMT6, PROZ, PRR13, PRR22, PRSS21, PRTG, PSMD1, PSMG4, PTCD2, PTGER4, PTMA, PTPN3, PTPRCAP, PYCR3, PYGM, PYROXD2, QRICH2, RAB3A, RAB6B, RAMP1, RASAL1, RASD1, RASL11A, RASSF6, RBPMS, RDH16, REEP2, RGS1, RGS13, RGS2, RHBDL1, RIMS3, RIPOR2, RNF130, RNF175, RPE, RPP40, RPRML, RPS26, RRP7A, RTN4RL2, RUVBL1, S1PR2, S1PR4, SACK1H, SAP25, SARS2, SBSN, SCG2, SCG5, SCIMP, SEC61A1, SELENOM, SELL, SERINC2, SERPINA1, SERPINA9, SFMBT2, SFXN2, SGK1, SH2D5, SH3BP2, SHISA9, SHROOM2, SIAE, SKA1, SLAMF7, SLC12A3, SLC16A13, SLC22A31, SLC25A10, SLC25A18, SLC25A34, SLC26A4, SLC29A2, SLC2A1, SLC2A5, SLC2A6, SLC35B2, SLC35E4, SLC6A12, SLC6A13, SLC7A11, SLC7A3, SLCO4A1, SMIM14, SMIM17, SMIM45, SMOX, SMYD3, SNAI1, SNPH, SNX20, SOCS1, SOWAHD, SP6, SPIB, SPINK2, SPMIP7, SPNS2, SPRYD4, SRI, SRPRA, SRSF3, SRSF7, SSBP2, SSTR2, STK17A, SUCLG2, SUV39H2, SYNE4, SYNGR2, SYNPO, TAC3, TAGAP, TAGLN2, TASL, TCAF2, TCF7, TCL1A, TCL1B, TDRD6, TEDC1, TESC, TET1, TEX19, TEX29, TF, TG, TGM1, THEMIS2, THSD1, TIMM13, TIPARP, TM6SF1, TMED6, TMEM102, TMEM139, TMEM141, TMEM145, TMEM220, TMEM59L, TMEM79, TMEM81, TMPRSS6, TMSB10, TMSB4X, TMSB4Y, TNF, TNFRSF11A, TNFRSF13B, TNFRSF13C, TNNT3, TPI1, TRAF1, TRDMT1, TRIB3, TRIM69, TRIM9, TSSK3, TTC27, TTC38, TUBB, TUBB2A, TUBB3, TUBB4B, TXNDC17, TXNIP, UBAP1L, UCHL5, UCN, UCP2, UPK3B, UPP1, USP27X, UTRN, VIM, VNN2, WDR4, WDR77, WFS1, WNK2, WNK4, WNT10A, WNT10B, WNT6, WNT7B, XAF1, XXYLT1, XYLT1, YWHAB, ZBED8, ZBTB32, ZGLP1, ZMIZ2, ZNF207, ZNF215, ZNF25, ZNF318, ZNF347, ZNF395, ZNF485, ZNF486, ZNF521, ZNF583, ZNF608, ZNF699, ZNF747, ZNF77, ZNRD2

Column: ppat.1007394.s012.xlsx-IPA_LMP1_olaparib-Gene
Caption: Gene list generated from Ingenuity pathway analysis.(XLSX)  Click here for additional data file
Genes (673): ABCA2, ABHD11, ABHD12B, ABHD16B, ABHD8, ABRAXAS1, ACAD9, ACER2, ACRBP, ACTA2, ACTRT3, ACY1, ADGRG1, ADI1, ADM, ADSL, AFF2, AGMAT, AICDA, ALDH1L2, ALDOA, ALDOC, ALPK2, AMDHD2, AMIGO2, AMMECR1, AMOTL1, ANKK1, ANXA2R, APLN, APOBR, APOL6, ARF4, ARL6IP6, ARMC12, ARRDC3, ARRDC4, ASS1, ATP4A, B3GALT6, BACE2, BAIAP2L1, BAZ2B, BCAS2, BCHE, BCKDK, BCL2, BCL2A1, BDKRB1, BEGAIN, BHLHA15, BHLHE40, BHMT, BIRC5, BIRC7, BLOC1S4, BMP7, BNIP3, BNIPL, BOP1, BRIX1, C6orf163, CA14, CABYR, CALCRL, CAMKK1, CARD9, CASS4, CASZ1, CCDC136, CCDC15, CCDC163, CCDC186, CCDC50, CCDC71, CCDC85B, CCDC86, CCDC92, CCDC9B, CCNE2, CCR7, CD226, CD4, CD69, CD72, CD9, CDC42BPG, CDCA5, CDH15, CDH24, CDHR5, CDK19, CDK2AP2, CDKL5, CDKN2D, CEMP1, CENPB, CEP72, CERK, CHI3L2, CHMP6, CHPF, CHRNA6, CHST11, CIITA, CISH, CKLF, CLDN16, CLDN23, CLGN, CLIC4, CLIP2, CNTNAP4, COA4, COL8A2, COPG1, COPZ1, COQ3, CORO2B, CRLF1, CRYAB, CRYL1, CSMD1, CSRNP3, CSTA, CTC1, CTSK, CTTN, CXADR, CXCL10, CXCL8, CYP2W1, CYP46A1, CYSLTR1, DAP, DARS2, DBNL, DDN, DDX10, DDX28, DENND5B, DEPP1, DEPTOR, DHRS2, DHX34, DHX37, DHX9, DIP2C, DIRAS1, DLL3, DMC1, DNAJB1, DNAJB2, DNAJC30, DNAJC5B, DNAL4, DOK2, DPP3, DRAM1, DTX2, DUS3L, DUSP1, DUSP10, DUSP2, DYNLT2B, E2F2, EBNA1BP2, EGR1, EGR2, EIF1, EIF3J, EIF4EBP2, ELAPOR1, ELL2, EME2, EMG1, ENAM, ENO1, EPB41L4B, EPHB4, EPN2, ERN1, ESYT1, EXOSC4, EXOSC6, F12, FAAP100, FAM114A1, FAM162A, FAM216A, FANCL, FARSA, FCRL3, FERMT2, FEZ1, FGF2, FGFBP3, FHDC1, FHIT, FICD, FKBP14, FMNL3, FOS, FOSB, FOSL2, FOXL1, FOXM1, FPGS, FRAT1, FUS, GABPB2, GADD45B, GALNT18, GALNT6, GAS7, GBE1, GBP4, GCAT, GCDH, GCM1, GDAP1, GDPD3, GDPGP1, GEMIN4, GEMIN5, GGT7, GINS4, GJD3, GLIS3, GLRX3, GLYATL2, GNA15, GNAZ, GPATCH4, GPI, GPM6A, GPR137, GPR15, GPR19, GPR63, GPRC5C, GPRIN3, GRB7, GRK5, GRWD1, GSTCD, GSTO1, GTF2A1, GYS1, H3C10, HAUS7, HBEGF, HDAC4, HDHD5, HELB, HES7, HEY2, HIBCH, HIC1, HID1, HILPDA, HIP1, HIPK2, HK2, HLF, HMOX1, HNRNPA2B1, HNRNPR, HOMEZ, HPDL, HPGD, HPS6, HSD17B14, HSD3B7, HSP90AA1, HSPA12B, HSPA1A, HSPA1B, HSPA1L, HSPA6, HSPA8, HSPB1, HSPB6, HSPH1, HVCN1, HYOU1, IER3, IER5L, IFI27, IFI30, IFI35, IFI44L, IFI6, IFT70A, IGFBP4, IGIP, IGSF10, IL10, IL12RB1, IL2RB, IL40, IL7R, ISG20, ITGA11, ITGA2B, ITGAE, ITM2B, ITPRIPL2, JMJD4, JUN, JUND, KCNA6, KCNAB1, KCNH2, KCNMB2, KDELR2, KIAA1217, KIF13A, KISS1R, KLHDC8B, KLHDC9, KRABD3, KSR1, KYNU, L1CAM, LAMB1, LARGE1, LCMT2, LCN10, LDHA, LEAP2, LGALS3, LIN28B, LRP1, LRP11, LRRC32, LRRC66, LRRC8C, LSMEM1, LSP1, LUC7L2, LVRN, MAML2, MAP3K7CL, MAP6D1, MARVELD1, MBLAC1, MCCC1, METTL1, MFSD1, MGAT4A, MICOS13, MIMS1, MIPEP, MNMIP1, MPC1, MPI, MPZL3, MRM1, MRPL12, MRPL47, MRTO4, MSANTD2, MSR1, MT1X, MT2A, MTCH2, MX2, MYADM, MYBBP1A, MYBPC2, MYCL, MYLIP, MYLK3, MYO1A, MYO7A, MYORG, N4BP2, NAT10, NBEA, NBEAL1, NDUFB10, NFKBID, NFKBIE, NHSL1, NIBAN1, NODAL, NOL6, NOP16, NOTUM, NQO1, NR1D1, NR4A1, NR4A2, NR6A1, NRARP, NRTN, NSMF, NT5DC2, NTN1, NUDCD1, NUFIP1, NYNRIN, OPLAH, OPN3, OR52N4, OSBPL10, OTOA, OTUD7B, P4HA1, P4HB, PAIP2B, PCYT2, PDCD1, PDCD4, PDIA4, PDK1, PDZRN3, PFAS, PFKFB4, PFKP, PGGHG, PGK1, PHB1, PIGW, PINLYP, PKIA, PLCXD2, PLVAP, PMEPA1, PMM2, PNMA2, PNPT1, POFUT4, POMK, POP1, POPDC2, POU2AF1, POU2AF2, PPCDC, PPFIA4, PPHLN1, PPIB, PPP1R1C, PPP1R3E, PPP1R3F, PRDM1, PRF1, PRG2, PRKAR1B, PRKCE, PRMT6, PROB1, PRR13, PRR22, PRSS27, PRTG, PSMB6, PSMD1, PSMG4, PSPC1, PTGR2, PUS7, PYCR3, RAB3A, RASD1, RASGEF1B, RASGRF1, RASSF4, RB1, RBFA, RBM19, RBM45, RDH16, RELL1, RETREG1, RFX3, RGS1, RGS2, RGS9, RHBDD2, RIMS3, RMI2, RNF187, RPL22L1, RPL39L, RPRML, RRAD, RRP1, RRP15, RRP7A, RRP9, RRS1, RTN4R, RUVBL1, RXRA, SACK1H, SAMD10, SCG5, SCIMP, SCRN2, SEC11C, SEC24D, SEC61A1, SELL, SERINC2, SERPINE2, SERPING1, SERPINH1, SESN3, SETMAR, SFMBT2, SFR1, SFXN2, SGK1, SH2D2A, SH2D5, SH3RF1, SHISA8, SKA1, SLC15A4, SLC16A13, SLC17A7, SLC19A1, SLC25A10, SLC25A13, SLC25A34, SLC26A11, SLC29A2, SLC2A1, SLC2A5, SLC33A1, SLC35B2, SLC35E3, SLC37A2, SLC60A1, SLC7A11, SLC9A1, SLC9A9, SLIRP, SMOX, SMTNL1, SNAI1, SNPH, SNX24, SOCS7, SOX8, SP1, SP2, SPARCL1, SPHK1, SPIRE1, SPOCK2, SPRYD4, SSR2, SSR3, SSUH2, ST3GAL1, STOX2, STT3A, SURF4, SYNPO, TACC1, TBC1D16, TBC1D22A, TBC1D7, TBL3, TCL1A, TELO2, TEX19, TFRC, TGFBR3, THAP8, TIAM1, TIGD1, TIMP2, TINCR, TKTL1, TLN2, TMBIM4, TMCC2, TMCC3, TMED10, TMED2, TMEM102, TMEM120A, TMEM141, TMEM150A, TMEM169, TMEM79, TMSB4Y, TNF, TNFAIP2, TNFRSF13C, TNFRSF14, TNFSF9, TNRC6C, TOMM40, TPI1, TRIM2, TRIM55, TRIM69, TRMT10C, TRMT6, TRMT61A, TSC22D3, TSHR, TSNARE1, TSPAN13, TTLL11, TTLL7, TUBB2A, TXNDC17, TXNIP, UBB, UBC, UFSP1, ULBP2, ULK2, UNC79, USP27X, USP44, UTP20, UTP4, UTRN, VAT1L, VAV3, VEGFA, VGF, WBP1, WDR18, WDR4, WDR46, WDR77, WFS1, WHRN, WIZ, WNT10A, WNT5A, WNT8B, WSB1, WWC3, XK, XKR8, XPA, ZBED8, ZBP1, ZBTB20, ZBTB32, ZBTB42, ZBTB8A, ZC3H6, ZDHHC14, ZFP36, ZMYND10, ZMYND11, ZNF114, ZNF189, ZNF26, ZNF320, ZNF324B, ZNF480, ZNF485, ZNF512, ZNF583, ZNF618, ZNF652, ZNF713, ZNF747, ZNF774, ZNF782, ZNF789, ZNRD2

Column: ppat.1007394.s012.xlsx-IPA_LMP1_PARP1_overlap-Gene
Caption: Gene list generated from Ingenuity pathway analysis.(XLSX)  Click here for additional data file
Genes (264): ABHD11, ABHD16B, ABHD8, ABRAXAS1, ACAD9, ACRBP, ACY1, ADM, ADSL, AGMAT, AICDA, ALDH1L2, ALDOA, ALDOC, APLN, APOBR, APOL6, ARRDC3, ATP4A, BCHE, BCL2A1, BEGAIN, BHLHA15, BHLHE40, BHMT, BIRC7, BNIP3, BNIPL, CA14, CABYR, CASS4, CCDC15, CCDC163, CCDC71, CCDC85B, CCR7, CD226, CD72, CDH15, CDK2AP2, CENPB, CERK, CHI3L2, CIITA, CLDN23, CLGN, COA4, COQ3, CRYAB, CSMD1, CSTA, CTSK, CXCL10, CXCL8, CYP2W1, DARS2, DBNL, DDN, DDX10, DENND5B, DEPP1, DHRS2, DHX34, DNAJB1, DNAJC30, DNAJC5B, DPP3, DRAM1, DTX2, DUSP1, DUSP10, DUSP2, DYNLT2B, EBNA1BP2, EGR1, EGR2, EIF1, EME2, ENO1, ERN1, EXOSC4, FAM114A1, FAM162A, FAM216A, FCRL3, FGFBP3, FHDC1, FICD, FOS, FOSB, FPGS, GALNT18, GBE1, GCDH, GCM1, GDAP1, GDPD3, GEMIN5, GINS4, GJD3, GLRX3, GLYATL2, GPATCH4, GPI, GPR15, GPR19, GTF2A1, GYS1, H3C10, HBEGF, HES7, HEY2, HIBCH, HID1, HILPDA, HNRNPA2B1, HNRNPR, HPDL, HPS6, HSD3B7, HSP90AA1, HSPA1A, HSPA1B, HSPA6, HSPA8, HSPB1, HSPB6, HSPH1, HVCN1, HYOU1, IER5L, IFI27, IFI35, IFI44L, IFI6, IFT70A, IGIP, IGSF10, IL10, IL12RB1, IL2RB, IL40, IL7R, JMJD4, KCNA6, KCNAB1, KDELR2, KIAA1217, KISS1R, KYNU, L1CAM, LAMB1, LCMT2, LCN10, LDHA, LRP1, LRRC32, LRRC66, LSMEM1, LSP1, LVRN, MAP6D1, MARVELD1, METTL1, MNMIP1, MPI, MPZL3, MRPL12, MRTO4, MT1X, MT2A, MTCH2, MYADM, MYBBP1A, MYBPC2, MYLK3, MYO1A, NDUFB10, NFKBID, NFKBIE, NODAL, NOP16, NR4A2, NSMF, NT5DC2, OPN3, P4HA1, PDCD1, PDK1, PDZRN3, PFKFB4, PGGHG, PGK1, PHB1, POFUT4, POPDC2, POU2AF1, PPFIA4, PRF1, PRMT6, PRR13, PRR22, PRTG, PSMD1, PSMG4, PYCR3, RAB3A, RASD1, RDH16, RGS1, RGS2, RIMS3, RPRML, RRP7A, RUVBL1, SACK1H, SCG5, SCIMP, SEC61A1, SELL, SERINC2, SFMBT2, SFXN2, SGK1, SH2D5, SKA1, SLC16A13, SLC25A10, SLC25A34, SLC29A2, SLC2A1, SLC2A5, SLC35B2, SLC7A11, SMOX, SNAI1, SNPH, SPRYD4, SYNPO, TCL1A, TEX19, TMEM102, TMEM141, TMEM79, TMSB4Y, TNF, TNFRSF13C, TPI1, TRIM69, TUBB2A, TXNDC17, TXNIP, USP27X, UTRN, WDR4, WDR77, WFS1, WNT10A, ZBED8, ZBTB32, ZNF485, ZNF583, ZNF747, ZNRD2
